Paper: PMC3985646
Gene lists read by software from the paper's tables and supplementary files (Rummagene). Names were converted to human gene symbols, whatever the organism studied; row order is not kept.

Column: supp_gku073_nar-02047-y-2013-File013.xlsx-qPCR-Gene
Caption: Supplementary Data
Genes (5): ANKRD10, BPNT1, FCF1, MAGT1, MMACHC

Column: supp_gku073_nar-02047-y-2013-File011.xlsx-Mutant-associated-Name
Caption: Supplementary Data
Genes (76): AARS1, AKAP13, ASXL1, ATF3, BAZ1B, BLTP2, BRD2, CAD, CCNF, CEP250, CES2, CHD4, CNTROB, DDX23, DHX30, DHX37, DIDO1, DNMT1, E2F2, FAM53C, FASTKD4, GON4L, HMGXB3, HSPA4, HSPD1, IP6K1, KANSL3, KCTD2, KDM2A, KDM4A, KDM5B, KIF22, KIF3B, KIF4B, KLHL21, LMNA, MCM2, MCM3, MCM3AP, MICAL3, MSH6, NCAPD3, NEURL4, NISCH, NOLC1, NOTCH2, OGA, OTUD7B, PDCD11, PER1, PPRC1, PRKAB2, PRPF8, RAB3GAP1, RBMX, RTL6, SACK1G, SAFB2, SESN2, SF3B3, SLC25A25, SNRNP200, SPTBN1, SRRT, SUPT5H, TACC3, TJP2, TMEM198, TP53BP1, TUBGCP6, UNC45A, UPF1, URB1, VCP, ZFYVE26, ZNF317

Column: supp_gku073_nar-02047-y-2013-File011.xlsx-WT-associated-Name
Caption: Supplementary Data
Genes (129): AAMP, ACBD7, ACTG1, ACTR2, ADAMTS1, AGPAT1, ANP32A, ARF1, ARF3, ATN1, ATXN3, BAX, BCL2L2-PABPN1, BPNT1, BRAT1, C11orf58, C1QBP, CFL1, CLIC1, CYCS, DCAF16, DCTPP1, DENR, DESI1, DMAC1, DUSP9, E2F4, EEF1G, EIF4H, EIF5A, EIF5AL1, EN2, FAU, FCF1, FSCN1, GAPDH, GATC, GDPD1, GHITM, GINS1, GIPC1, GIT1, GNB2, GNL3L, GNPNAT1, GPX1, GPX4, GSR, H2AC13, H2AC25, H3C10, H3C13, H3C14, H3C15, H4C1, H4C3, HMGA1, HNRNPA0, HNRNPA2B1, HNRNPH1, INSIG1, KXD1, LBR, LRFN1, LYPLA2, LYRM7, MAGT1, MAX, MDM4, MLXIP, MMACHC, MRI1, MRPL30, MRPS16, MSI1, NDUFC2, NDUFC2-KCTD14, NME1-NME2, NME2, NUP43, NUTF2, PABPC3, PABPN1, PAICS, PFN1, PFN2, PGAM5, PPIB, PRDX1, PSMB2, PTMA, QPCTL, R3HDM4, RAB2B, RAVER1, RPL13, RPL17, RPL21, RPL36, RPL7L1, RPL8, RPLP1, RPS10, RPS10-NUDT3, RPS17, RPS2, RPS27A, RPS3, RPS9, SIGMAR1, SIX2, SNRPB, SNX22, SORBS3, SQLE, STMP1, TAGLN2, TIMM50, TK1, TMEM179B, TPI1, TSLIG3A, TUBA1B, TUBA1C, TUBB, UCP2, USB1, ZIC2, ZNF358
